Paper: PMC11864970
Source: Rummagene, which extracts columns of genes from supplementary tables. Genes are given as human symbols even where the study used another organism, and not in the table's order.

Column: 41586_2024_8398_MOESM5_ESM.xlsx-Figure_3g-Figure_3g_-_Viability_of_H1299_isogenic_SKI_complex_models_-_and_PELO_knockouts
Genes (6): ABCE1, AVEN, B2M, FOCAD, SKIC2, SKIC3
